Source: Rummagene, which extracts columns of genes from supplementary tables. Genes are given as human symbols even where the study used another organism, and not in the table's order.

Genes (14): CDK4, CDKN2A, EGFR, ERBB2, KRAS, MDM2, MYC, NKX2-1, RB1, RBM10, SETD2, STK11, TERT, TP53
Column: main.nxml-Table_E8-Gene

Paper: PMC11704575
